Gene lists read by software from the paper's tables and supplementary files (Rummagene). Names were converted to human gene symbols, whatever the organism studied; row order is not kept.

Genes (5): CD19, CD5, PTPRC, SDC1, THY1
Column: fimmu-12-592914.nxml--Phenotype

Paper: PMC8082147
